Gene lists read by software from the paper's tables and supplementary files (Rummagene). Names were converted to human gene symbols, whatever the organism studied; row order is not kept.

Genes (7): C12orf57 C2 C3 C4A C5 C6 C9
Column: DOM-27-7344.nxml-TABLE_1-Formulation

Genes (5): C3 C4A C5 C6 C7
Column: DOM-27-7344-s001.pdf-11-Formulation

Paper: PMC12587243
